Paper: PMC6274862
Source: Rummagene, which extracts columns of genes from supplementary tables. Genes are given as human symbols even where the study used another organism, and not in the table's order.

Column: ijms-19-03497.nxml--UniProt_SWISS-
Caption: the amount of protein. The numerical emPAI value is shown on the right of **Table 1**  Identification of endogenous proteins contained in hADSC; mADSCPROT IDhADSCCOL6A3CALD1ANPEPLMO7FAPSTAT1MMECBR1ENGTPD52L2DPP4PAPSS2CTHRC1SCRN1CTTNmADSCHmgcs1Aldh2Esyt2Nedd4Pla2g4aFbln2Idi1HNRNPLAacsNqo1NEDD4L
Genes (17): HNRNPL, ENG, DPP4, ANPEP, CALD1, SCRN1, COL6A3, LMO7, FAP, CBR1, CTHRC1, PAPSS2, STAT1, MME, CTTN, NEDD4L, TPD52L2
